Paper: PMC4496727
Gene lists read by software from the paper's tables and supplementary files (Rummagene). Names were converted to human gene symbols, whatever the organism studied; row order is not kept.

Column: srep10940-s1.pdf-11-EIF4A2
Caption: Supplementary Information
Genes (8): AIMP2, ELMO2, FLNA, G6PD, HSPA9, KRT6B, PYCR3, UQCRC1
